Paper: PMC3575264
Source: Rummagene, which extracts columns of genes from supplementary tables. Genes are given as human symbols even where the study used another organism, and not in the table's order.

Column: 1471-2164-14-13-S1.xlsx-Modules-Unnamed_4
Caption: We used **1**  Additional file 1: Table S1 The file contains a number of tables organised in sheets. The overview of the datasets used in network construction, GO categories enriched in each of the modules and Clover TFBS and MEME analysis  Click here for file
Genes (1356): FAM53A MMP2 CKAP4 ZBTB2 PTN EXOC1 MX1 USP7 AR IDE MTSS1 FAM114A2 RBPJ ERCC6L2 EXPH5 PARP9 PPP1R13B FBLN1 CDC42BPB VAPA CASP8AP2 SAMD9L NCAPD3 HSPH1 ZNF236 MIS18BP1 RAD18 ID4 ACTL6A QDPR MITD1 CST3 GHR SECISBP2L SDAD1 GPC1 ENC1 PIGK CCDC15 TLR7 XIAP CALCOCO2 KIF5B KCTD9 CENPI ANG DCAF12 CTR9 ATP1B1 SCAF11 MPP7 TNNT2 HMG20A PI4K2B PPP3R1 P4HA3 CENPP FOXM1 EFR3A MYL2 BRCA2 KIDINS220 LIFR ALDH7A1 CEP192 NAT10 TRMT11 PPP4R1 KDM3A PLK1 EBF3 YES1 GAS6 IFNAR1 PRR11 ARHGAP24 ATP6V1E1 FUT8 IGFBP4 RNPC3 NUSAP1 CTSS AFG3L2 MYOT CTNNBIP1 GGH IRF2 ATR TMEM47 NHP2 MTPN PPT1 ARID4A SERINC3 ATE1 DYM CUL3 SPECC1L KATNA1 NID1 GBE1 TARS3 UBR1 KIF11 LAMA4 PPIC KIF1B FIGNL1 ABCF2 GALC BRCA1 PRSS23 TBCA NEIL3 HAUS3 ENO1 NFIB THAP12 TMX3 HASPIN DPY19L3 ANGPTL2 ELOVL1 USP15 TMBIM1 KDM1A ITM2B SPICE1 TPPP BIRC5 CPAP RGS18 CENPH INSIG1 CD99 ZFR SNX13 MEF2A COL1A2 DCK COL4A5 ATRX CAMK2G RALGPS2 BUB1B SEL1L3 MIS18A COL8A1 ANP32B RAB11FIP2 PRKAA1 DEPDC7 PSME4 BTF3L4 TAB2 ATRN PSAP CENPC PLEKHA1 USP8 RRM1 CABIN1 DNAJB6 VPS36 KLHL5 GDI2 C3AR1 MECOM NCOR1 ACSBG2 MGME1 UXS1 ATG4A ARVCF RIF1 WFDC2 MMGT1 HNRNPDL CSF2RA FIP1L1 HSPG2 COL5A2 SUGP2 DNAJC9 FAAP24 ABI3 CHTF18 IPO5 OSBPL8 POLD3 SLC12A4 INHBA PMP22 CHEK2 MYO10 EEF1G RORA DHFR SF3B1 CAV2 BRD1 MYH11 RAB27A RERGL CORO2A MAP1LC3A GPAM SAXO6 STT3A TBC1D2B LRRC8A FAM171B CCNB2 COL24A1 NUP54 AP1AR COTL1 IARS1 MYH9 MYO1F ACSL1 NCS1 XPO1 INIP AACS ARFGEF1 FYN UNG TACC3 PPFIA1 SYCP3 DNAJB4 NMRK1 CKAP2 PHLDB2 RANBP1 WDR44 TNNC2 MMP16 UBA5 MTA3 RAB9A CGNL1 C1R PLPPR5 IRAG1 ITGAV TOLLIP PTP4A1 EIF3A UPF1 ZNFX1 RXRA RANBP9 STAM ABCC9 OGN SIDT2 HSPA12A MYOZ2 ASPN ITSN1 STRADA HERC2 PALS1 MYOM2 SPARC TANC1 UFL1 AQR CDCA3 DLST GID8 PNISR AMMECR1 SREBF2 KCNMA1 HTRA3 MATN2 RAB7A MAP2K1 TULP3 SYNE2 GAPDH DUSP4 OXR1 FN1 GJA1 PPP2R3A XKR6 SMCHD1 PTTG1 NFS1 MPHOSPH10 MYLK HMGCS1 ZBTB20 DHRSX BEND4 SLC7A3 ARHGAP11A DDI2 TARS1 MKI67 SASS6 HSPA8 PDP2 SRBD1 AKAP9 FKBP7 PARP14 LGALS8 DOCK7 RPF2 RBM22 MCM2 G2E3 CENPE DENND4A DLD FAM91A1 NAMPT CD74 WDR41 IDI1 PLOD2 VRK1 DDX46 HSPA4L TANGO2 MFN1 C1QC TPRN TFDP1 LPIN1 NPTN RCN1 CIAPIN1 SPOPL DENND1A CRIM1 CAAP1 ITGB3BP NDE1 DHCR24 DDX24 CEP85 APAF1 DIP2B MTA1 GRAMD1B OASL LRPPRC SMARCD1 MAN2A1 ZNF827 TGFBI ZNF644 PFKP KPNA2 DST PSME3 MYH10 LPAR6 LMNB1 AKAP17A PCID2 CRELD2 GULP1 SLC4A7 LECT2 EMP1 MCMBP ERLIN1 HSPB1 TNIK POC5 MED23 IGF1R ATG12 H1-2 KCNJ2 LRCH2 RALB TTF1 CAP1 CRTAP NIPAL3 PRPSAP2 COL16A1 CD151 RNF149 RND3 KLF2 DENND4C GPBP1 LIMS2 DHCR7 TMEM209 RTTN KIF23 GRB2 MED13L NCAM1 CCDC88A TRAF3 NOM1 ABCC1 HSD17B7 ERG E2F8 AGL NSMAF IL1R1 PFKFB4 POLB SACK1D LYRM7 CDC45 IL33R CCNB3 NCOA7 BSG LSS XRCC5 SBDS STX12 COQ8A TOP2B PNPLA8 AGRN DNAJB9 EPRS1 SMPX KCTD10 IL18 CCND1 SEC61A2 TTLL11 APLP2 PLA2G4A DVL1 MAN1A1 MTHFR ARHGAP12 BCLAF1 SLC1A6 LAMA5 ORC6 TMTC3 NAA50 CDK5RAP2 KANK4 CENPQ SLC17A5 CAMSAP1 TSPAN9 RBM33 TASOR ATP1B4 PDCD6 USP18 COMMD6 REST RELL1 CMTM4 WDR77 KDM2B ACVR2B MBNL2 PDP1 KIF15 HNRNPK HMGCR VPS4B PEAK1 MOCS2 XPA MXI1 SH3KBP1 DCX UGDH DIAPH3 TUBGCP3 AEBP2 PASK NSUN2 EXOC5 SLC38A2 IMPA2 CTNNA1 GPR34 B4GALT5 PTPN2 COL12A1 GNE PKN2 FBXL17 ASPM JAK1 MIX23 ELOVL5 CHERP ATXN3 NOP56 DAB1 ATAD2 PHOSPHO1 SREK1IP1 TYMS CENPU YTHDC2 TCF12 CIP2A TF ZBTB34 CREM CDC20 NUDT2 GPM6B CENPK SLC25A36 ARL8B HNRNPM MRPL50 SEC14L1 CDIN1 RAD54B RUNX1T1 UTRN BOD1L1 GLYR1 KTN1 UTP15 ATP11C RSAD2 RRM2 RNMT PID1 IFIT5 MFN2 DUT HUS1 THRAP3 XPR1 DGCR8 RAD1 CCNA2 TWF1 PA2G4 RNPS1 C4A ACTA1 RNF4 CEP43 WDR20 CEP170B METAP1 CCNE2 IVNS1ABP MYCBP2 EXO1 FERMT2 CAPRIN1 DCUN1D3 CDC42BPA TXNRD3 CDC25A LCLAT1 PARL DACH1 SSB CCDC47 MAP4K4 SPPL2A LYVE1 P2RY1 STAG2 PCF11 ATP13A3 SLC30A6 TMEM204 COL6A3 LGALSL IFI30 ELMO1 TIMD4 DNAJA4 RC3H1 EPSTI1 GOPC C1S TMEM254 FGFRL1 AP3B1 SMPD3 RANBP10 ACTN1 PDCD4 POC1B NUP153 RBBP6 PCDHGA2 IPO9 RBBP4 CNBP EPB41L2 DCBLD2 SLC22A23 RHNO1 CHD4 NID2 EHMT1 TGFB2 CNOT1 SNRNP200 ASMTL IRF7 PDHB CRTC1 EIF5A2 DUS2 ZNG1A TKFC RPL18A HNMT TMEM123 BCHE HIC2 GSTM2 DAAM2 SAMD4A PARP4 SLF1 RBM17 ATAD5 PISD SLC30A4 EDRF1 SCAMP4 GMNN USP1 PUS1 MTX3 CA2 LIN7C NDC1 EIF5B SECISBP2 NAP1L4 PDLIM4 CALD1 EFNB1 LDAH CCNF CADM2 TNS1 CMPK2 DTX3L CAPZA1 ATXN2 LIN9 NEBL CEP55 PPP4R3B NADK BRWD1 ERI2 ATP2B4 CENPT TNNI2 IRF1 STAU1 ARL9 HIVEP1 ECRG4 DAPK1 SLC35F5 EME1 GART RREB1 DBT NCAPG SEMA6D QSER1 FAM120A UFM1 OSBPL5 NT5C2 ITGB8 BORA ASAP1 ZYG11B KIF4A RB1CC1 SCD BBS5 LRRFIP1 BMS1 RBM45 CCDC91 PANK3 MTHFD1 ZBTB38 TEAD3 JMJD1C DHX15 RASA1 NUDT1 PAFAH1B1 UBE3A PBK KCNE4 EGFR FBXO30 STAT1 SELENOI COL2A1 CEP78 SGO1 CETN3 DBF4 TTC3 MCPH1 ANLN CSGALNACT2 PITPNC1 BCL2 PSIP1 ODR4 DEPDC1 SBNO1 PRC1 BAZ1A RIMBP2 CRIPT OIP5 EIF2AK2 ARFGEF3 SLC35E3 DDX50 MYBBP1A IGLL1 MICU2 ZC3HAV1 CERT1 LYN C1QA UQCRC2 NCAPD2 ERAP1 FKBP9 TAGLN TLL1 MGP USP47 ANKRD28 HIC1 NAAA ANO1 KIAA0232 SQLE HEATR5A BUB1 RALGAPA1 VPS54 RDH12 GNAQ TTF2 PDIA6 SESN1 TMX4 RTCB VASH1 SRSF3 USP44 DNAJA1 ITFG2 AMD1 ITGA1 RETREG3 KDM6A SLC25A13 MIDEAS E2F1 TIGAR RPS6KA6 EXOC2 BRIX1 DHX33 TMEM161B WWP1 ZMYM4 TRMT1L KLHL36 BMPR2 GRIA2 FSD1L SYNE1 PDAP1 PXYLP1 NCALD CTSA SEC24D SPON1 VCL ADD1 MTBP FBXO39 KIF20A ZBTB33 ZNF280D VPS35L TKT NUF2 ARL6IP5 BTF3 MIA3 IFI35 KNTC1 TMEM41B TXNDC9 SLMAP SKA3 SPI1 CDC7 RACGAP1 HAUS8 HOOK3 HAGH LRP12 PLXNA2 POLA1 ROCK2 NECAP1 ZNF217 FDPS GNAI1 TXNDC5 KCNJ8 NSDHL GAR1 MAPK1 MCM5 NEK6 RAMP2 TBC1D14 HMMR FMR1 FARSB CYBC1 EMC1 ATP2B2 SEC61A1 FZD8 ACLY PPP1R12A GMFB CTTN ATF7IP WIPF1 CACNA2D1 EMP2 KDM4A DEPDC1B TOP2A ACTN2 ZRANB1 R3HDM1 UBXN7 CENPL TFDP2 AARS1 WDR36 NBN PNN RIN2 MXRA8 DCTD CYB5R3 RNF213 HNRNPLL ISLR CEP152 ETS2 ANXA1 EVI2A SEMA5A ARHGAP5 KMT2E SFR1 JPT1 COBLL1 PDE8A MELK FAM234A SDC3 DUSP22 MYCT1 STK38L FOXG1 PCNA C1GALT1 AP3M2 CAT SMARCAL1 NRBP1 THOC2 TMCC2 ATP6V1A TRPS1 HMGB2 RMI1 ITGB1BP1 RFC1 ZMYND11 PPM1E LOX OLFML2B MAP7D3 ARRDC3 ANP32E CDCA7L CTSK FANCL FBXO11 SLBP ADSS2 HAUS1 CCT4 CDK6 SAP30L KIF2C JCHAIN ZC3H11A C1QTNF2 MTAP PALLD TPM3 LRRFIP2 DNAJB11 GPBP1L1 GNS TTC14 BLM CAND2 GAPVD1 HAUS6 SPTLC1 RAD50 MYO1C UBP1 METRNL PAPOLA ACTR3B PTPRN2 ARL13B CKM SUN1 ANO5 PRRX2 ACTR6 INPP4A KIAA0753 SAV1 ACACA SUCLA2 CDH5 ERO1B LBR TTLL12 CRISPLD1 TMEM50B LCORL CKS1B GPX8 TIMP3 RLIG1 GEM SERPINH1 NKTR CDC27 KPNA5 MYL1 PITPNB SLC23A2 FANCC ITIH5 HS1BP3 TAMM41 USP5 KPNA3 FBXL3 DTL GINS1 TPP1 RAB8A PIK3R1 TTN LYG2 LY6E PCNX1 MCM3 KIF18A PXDN PERP RDX ORC1 NEK2 ADAM10 DCN UBLCP1 TIMM44 CAMSAP2 TNFRSF21 MYBL1 MCM6 TRMT2A TSPAN14 KBTBD8 PLIN2 TRPM7 MAD2L1 CCDC80 TAPBP HOXA6 MCM10 EFEMP1 TES FANCF DOCK9 LUC7L3 SNAI2 BCL10 CEP76 ZFP91 RBM43 LARP4B HNRNPA3 NAA15 FUBP1 POSTN FBLN5 MDN1 PAPSS1 SRPK2 NF1 FNBP1 TUT4 ABHD18 BTBD7 TMEM164 UHRF1 FDFT1 TMEM26 ZFAND5 DSCC1 CCNJ ATP6V0A1 GNB4 RAD51 CENPF NDC80 MIS12 ACTG2 KPNB1 LYAR FIBIN SNX4 TNFAIP1 CKS2 SLC38A1 CKAP5 SREK1 MBNL3 ATP2C1 PRR14L GABPA SSNA1 NNT NIPBL ACTB WEE1 ARMC8 CHD1 PLXNA4 NUDT4 DNA2 TRIO SINHCAF TPX2 NASP PHETA2 AHCY TNRC6A HSP90AA1 COL6A1 LUM IWS1 ALOX5 GLS RAB3GAP2 TMEM128 BTAF1 SLC30A5 MSMO1 GTSE1 KIF14 TNPO1 TPR ARFIP1 MGAT5 EDNRA NPM1 ANKRD13A CCNC UBAP2 BECN1 MYL3 TNNT3 CASP3 ARHGAP29 ATG10 PHC3 TPGS2 SPTBN1 TTK NMI CCDC18 BARD1 MTPAP PARP12 GNPTAB ZMYM2 HAVCR1 RAB21 STIL PODXL ATP2B1 CHAF1B LRRCC1 HSF2 PTPRZ1 WASHC5 IQCE GFPT1 SF3B3 ACTC1 CDKN3 PEX1 NRP1 MLLT6 AGGF1 METTL22 GFM1 IGSF6 TLR3 SRPK1 ZC3H13 UNKL EVL CAVIN2 SCLT1 BTBD8 KDELR3 LYPLA2 LRRC8B CENPN MYOF CEP89 TAP2 SOX4 URB1 CPNE3 CTDSPL2 PDLIM7 HAT1 ANKRA2 TOR1A IGF2BP3 BAZ1B CDT1 WDR12 IFT20 FZD1 DLGAP5 GPX7 BBX STXBP3 PIK3C2A LAPTM4B SAP30 TNNI1 SKIL AP3D1 ABHD17B DGKQ CDH2 KIF16B TK1 RBBP7 ARHGEF39 FAM219A MYL10 SOAT1 TRIP13 ANKRD11 KCTD20 AGK EPB42 EYA3 PRKACB IMPDH2 GPR155 WDR47 EXOC4 PLOD1 SOX8 TERF1 SPG21 ABCD3 FAM135A SMURF2 SOCS5 CARNMT1 PPP3CA RBL1 ZNF451 TRIP12 STARD4 FASN TM9SF3 NAA16 KAZALD1 SGK3 TSPAN5 SLC26A5 SMC5 NFYB KHDRBS3 PPIP5K2 AURKA RFTN2 NADK2 SON HELLS METTL14 DIAPH1 DDX17 DIDO1 NUMB SMC2 MYH2 INCENP SLC71A1 INO80 RUFY1 CLIP1 SACM1L RHOJ HSD17B12 PCNT GNA13 BICD2 REEP3 SNX17 BAG5 CD34 PCMTD1 FZD2 WASHC3 GOLGA4 GAK ATP2A1 SMNDC1 ZMIZ1 CCDC88C LPCAT3 RFC3 SERPINB6 SRFBP1 RAD52 TMEM119 SLC35B3 HERPUD1 NSF SGCE SMC4 SHCBP1 NCKAP1 USP24 GMPPB LY96 TTYH3 PDS5A TBC1D8B SMOC2 AP2M1 LAPTM4A MRPS35 KNSTRN P4HB RBM25 DCAF13 ANXA6 MYL9 TEAD4 KLHDC2 LAPTM5 PRKD3 INHBB NOD1 CWC22 NSRP1 MCU ESCO1 TPP2 IDH1 RWDD3 STRN3 DPYSL2 RIOK2 NDUFS4 LRRC17 SKIC3 VCPIP1 PEX2 ARL4C MIGA1 IPO8 LCP1 FBLN2 C1QB SLC25A21 TPM1 MOV10 GOLIM4 SLC25A17 ECT2 FEM1C NFIA HECA LARS1 COL3A1 BACH1 CENPO MAN1B1 COL5A1 DUS3L TOMM34 UTP18 RAB11B NBAS RPA3 TMEM168 TWIST2

Column: 1471-2164-14-13-S1.xlsx-Hubs-Unnamed_5
Genes (113): RBBP4 SACM1L CWC22 LIN7C CDC45 SGO1 RBL1 BCLAF1 CDKN3 CCNB3 PAPOLA MAD2L1 HNRNPM BUB1B ATXN3 BORA CKAP2 CCNB2 TKFC HSPA4L CCT4 SKA3 MELK GDI2 RNF4 DLGAP5 KIF11 CDC20 STIL SMC4 NEK2 DCTD MCM6 GID8 CENPH STAG2 GMFB KIF15 TK1 TMX3 TACC3 HAUS1 IARS1 ZBTB33 VPS4B TTLL12 USP47 PLK1 BIRC5 TPX2 CENPL HELLS KIF20A HSF2 KIF23 CKS2 PBK HASPIN TRIP13 TTK ACTL6A TERF1 NCAPG MAPK1 INCENP CENPC MKI67 IPO5 E2F8 KIF2C COMMD6 GTSE1 RRM2 TXNRD3 PRR11 PTTG1 MCPH1 ERI2 DCAF13 SF3B3 BRCA1 CEP55 KIF18A ATRX CENPT CDC27 CENPI NUSAP1 STRADA RAB27A MCM2 KNSTRN VPS36 DHX15 KPNA2 VPS35L CDCA3 LRPPRC PCID2 CDT1 LARS1 DLD TM9SF3 HMMR RACGAP1 AURKA SMC2 LCLAT1 UBLCP1 PSME3 MIS12 KIF4A NUP153
